Gene lists read by software from the paper's tables and supplementary files (Rummagene). Names were converted to human gene symbols, whatever the organism studied; row order is not kept.

Genes (33): FERMT2, PILRA, CD2AP, CASS4, MS4A2, INPP5D, BIN1, TREML2, SPI1, EPHA1, APP, ECHDC3, PTK2B, ACE, SHARPIN, PLCG2, SCIMP, APOE, ABCA7, TREM2, IQCK, CHRNE, ABI3, PICALM, ADAM10, SLC2A4, CD33, CLU, HS3ST1, IL34, SORL1, APH1B, CR1
Column: 13195_2020_754_MOESM1_ESM.docx-0-Unnamed_1
Caption: were used for selection by linkage disequilibrium (LD)-clumping. The European ancestry samples from the **1**  Additional file 1

Genes (50): MYCL, NDUFAF6, FBXO46, FERMT2, KIF21B, ABCA7, NUP160, AP2A2, SPI1, APOE, IQCK, MAF, NME8, CLEC3B, INPP5D, OTULIN, AZGP1, ADAMTS1, ZNF852, MS4A6A, SPPL2A, CKAP5, GASK1B, CLU, SLC24A4, ADAM10, HBEGF, ELL, EPHA1, SH2D4B, ECHDC3, FSIP2, CD2AP, REEP3, CADM2, BIN1, NYAP1, CR1, CD33, PITPNA, TRPS1, MTSS2, PTK2B, SORL1, PICALM, ADAMTS20, CNN2, CASS4, RASEF, MAT1A
Column: 13195_2020_754_MOESM1_ESM.docx-0-Unnamed_5
Caption: were used for selection by linkage disequilibrium (LD)-clumping. The European ancestry samples from the **1**  Additional file 1

Paper: PMC7792087
